Source: Rummagene, which extracts columns of genes from supplementary tables. Genes are given as human symbols even where the study used another organism, and not in the table's order.

Genes (8): HS1BP3 PIK3C2A SGK3 SH3PXD2A SH3PXD2B SNX1 SNX2 SNX3
Column: fcell-09-690461.nxml--Protein
Caption: in membrane-binding sites with such modifications, of which 51 are found in human proteins (**Table 2**)  PX domains contain diverse metabolite-based post-translational modificationsSNX3SNX5SNX6SNX8SNX9SNX12SNX14SNX15SNX18SNX24SNX25SNX27SNX29SNX30SNX32SNX33

Genes (16): SNX12 SNX14 SNX15 SNX18 SNX24 SNX25 SNX27 SNX29 SNX3 SNX30 SNX32 SNX33 SNX5 SNX6 SNX8 SNX9
Column: fcell-09-690461.nxml--Protein_1

Paper: PMC8340361
